Paper: PMC12531253
Gene lists read by software from the paper's tables and supplementary files (Rummagene). Names were converted to human gene symbols, whatever the organism studied; row order is not kept.

Column: fmed-12-1656575.nxml-Table_1-Gene
Genes (24): SEH1L, SF3B1, PTPN2, ING5, ROCK1, PLCL1, RFTN2, XRCC6, MRTFA, ASCC2, VPREB1, GTF3C3, SLC25A17, SREBF2, ATG16L1, RPL9, CCDC150, KREMEN1, C1GALT1C1L, RNF185, ANKRD44, USP40, ZFP36L2, INPP5J

Column: Table_1.docx-1-GENE
Genes (426): LTBR, ZGLP1, NSF, STMN3, LIME1, RPL9, MOB4, ADO, IPMK, CRHR1, HSPE1-MOB4, DRD1, KLB, IL18RAP, MST1, GPRC5D, DNAJC27, INAVA, PARK7, CDC42SE2, ICOSLG, SPNS1, PMPCA, RERG, CSNK2B, DGAT1, APOBR, ZNF365, TMEM154, SLC26A6, TNFRSF6B, RPS6KA4, SLC22A5, EFNA3, IL2RA, SCAMP3, IL21, RPL37, CLN3, IP6K1, ARIH2, CCDC122, UBQLN4, IL33R, OR8U1, HEATR3, MAPT, KIF3A, AAGAB, LRRC25, CALCOCO2, NDFIP1, CDHR4, CSF2, IL12B, HLA-DOA, DUSP1, NOD2, IHO1, SP140, CCDC112, C3orf62, LNPEP, CLK2, RAPGEF6, TNFSF15, CDKN2D, TNFRSF18, CLIC1, DGKD, CYP21A2, MTMR3, SMAD3, ADCY7, CYLD, PTGER4, PTPN2, MICB, HGFAC, ZNF420, IRGM, NAGLU, INSL6, PLAU, CX3CR1, CDSN, SETX, SHE, CEP43, ZNF460, TAP2, SOCS1, REL, ZGPAT, CKB, TENT4B, IRF6, MIEN1, SLC22A4, RASIP1, C6orf47, INSL4, SGF29, NICN1, PUS10, IMPDH2, CSF2RB, VAMP3, MSH5, MICA, UBA7, NPIPB8, ASH1L, TUFM, MUC19, NCOA1, METRNL, HLA-B, ZBTB38, CHSY3, PDLIM4, BAD, PLCL1, NKD1, GHDC, PLEKHH2, CIMIP7, BOLL, NCR3, ATXN2L, RNF5, CISD1, GSDMB, EHMT2, SNX20, C1orf141, SSR2, RFTN2, GON4L, HLA-DQA1, FUT2, AKAP8L, ANKRD44, SGK1, DAG1, E2F3, SNAPC4, TNFRSF4, IL23R, XRRA1, MED24, PEX13, BCL2L15, MSTO1, FEN1, FERMT1, FERMT3, TNXB, CUL2, KRTCAP2, BTNL2, JAK2, IL27, AKAP8, ATP6V1G2, ERBB2, SLC2A4RG, IMPG2, ZFHX3, YY1AP1, P4HA2, ZNF639, ZFP36L1, PRRC2A, CCNY, ZC3H7A, GPR137, SF3B1, RNF145, MTX1, MON1A, LITAF, ZNF300, AKAP11, ACSL6, IP6K2, STIP1, UBE2L3, ADAM30, TNP2, BOP1, ELOC, RIT1, PDE4A, UQCRC1, KRTAP5-1, KIF21B, CD19, LRRK2, PKLR, IL2, SMARCD1, STAT5A, MFN1, DCLRE1B, ENTREP3, GPANK1, LSM14A, SH2B1, NELFE, PLCB3, RMI2, NTN5, ZPBP2, RAB19, FOSL2, FNIP1, SEMA3F, ATP5MK, ABHD16A, RBM5, RPL3, CAB39, HELZ2, CCL2, NDST2, ADCY3, GPX4, CARD6, GPR183, C2, ATP2A1, TRIP6, ZNF568, RTEL1, TCTA, PRKAA1, TMEM258, UBLCP1, TEC, INPP5E, CRB1, PLCG2, ZNF746, CAMKV, CDC37, FAM186A, SPCS2, MAMSTR, TTC33, ATF6B, IL3, PRDX5, QRICH1, NFKBIL1, EMSY, STAT5B, YDJC, CAVIN1, TRAIP, HLA-DQA2, LAMB2, GPX1, RNASET2, GNB4, WIZ, DNLZ, APEH, ZSWIM8, ATG16L1, ENTR1, ASGR2, MAP3K8, IL10, EFNA1, SYNGR1, C1orf74, RBM6, ITK, TUBD1, GSDMA, PSORS1C1, SYT11, SULT1A2, ERRFI1, CPEB4, IL12RB2, MYCBP2, DDAH2, GDF15, GPR65, TRIM46, MIER1, GPSM1, RPL29, SBNO2, RNF123, NKX1-1, IRF1, LYZL2, BBS9, AGER, ZFP36L2, TNF, TDRD10, HCN3, SLC66A2, UBAC2, LACC1, NADK, TSPAN14, WHR1, RHOA, BSN, SLC20A2, VWA7, PGAP3, S1PR5, SLC2A13, WNT3A, USP1, STAT3, DNMT3A, UTS2, AGAP5, CCL11, UBTF, USP4, RPS6KB1, HLA-DOB, LTA, DOCK7, FNDC1, CCDC88B, USP43, GMEB2, LY6G6F, VARS1, SLC35D1, AMT, KANSL1, NKX2-3, CAMK2G, AP4B1, PCGF6, COL7A1, CD244, ZMIZ1, ZNF423, ARHGEF2, KHDC4, PER3, NOTCH1, CFB, IL18R1, EGR2, ERAP2, B3GALT6, CREM, SULT1A1, LST1, ADAM15, ATAD3C, VARS2, ABHD17C, LIMA1, ITLN1, BOK, CARD9, NOTCH2, ITGB6, RBCK1, KLHDC8B, WNT3, NFATC2IP, SAG, DDX39B, SMIM19, PRKAR2A, CELSR3, ARFRP1, LBP, PRKCQ, NCKIPSD, PSORS1C2, CDKAL1, DENND1B, CCNL2, BRD7, TAB1, GMPPB, RABEP2, HAVCR1, ORMDL3, SLC12A9, SMIM3, SAPCD1, RFT1, SLC9A4, DLGAP4, FADS2, DAP3, CCDC71, THADA, RSPO3, FDX2, BACH2, HLA-DQB2, OTUD7A, M6PR, FDPS, FADS1, MYRF, THBS3, GBA1, WFDC8, ZNF585A, ZBTB46, HSPD1, HORMAD2, GALC, AMIGO3, SEC16A, NEU1, RNFT1, MST1R

Column: Table_1.docx-2-GENE
Genes (153): BRD7, SCAMP3, SEC16A, FLOT1, ZBTB38, PPIF, FNIP1, NAAA, HLA-DPA1, CACNA1I, SGF29, ZNF875, ENTR1, ARHGAP15, SNAPC4, ANKRD55, NKD1, RAVER1, NELFE, RBCK1, IPMK, IL12RB2, CREM, POLR2E, ADO, MST1, PPP5C, FKBPL, HLA-B, ATG16L1, PLCL1, MUC1, IRF6, SLC22A5, ZMAT5, EIF3C, SP140, SH2B1, STMN3, GALC, ANXA6, FADS1, ADCY7, UQCR10, EGFL8, ARFRP1, UBE2L3, NDFIP1, SLC22A4, CCDC102A, DOCK7, IER3, RTEL1, MST1R, TM4SF19, SKIC2, TAC3, GMEB2, ATG4C, SLC26A6, UBA7, CARD8, NEU1, C4B, RNASET2, PGAP3, GBA1, ATF6B, WDR6, LNPEP, SLC20A2, C4A, HEBP1, CCDC88B, GPR25, ACSL6, HEATR3, TAP2, THBS3, NPIPB6, PFKFB4, TMEM258, STARD3, CASC3, NSG2, ABHD16A, GPSM1, LIME1, RNF5, MFN1, SLC66A2, TUFM, IKZF3, ATXN2L, ICAM3, ERAP2, ORMDL3, CUL2, CLN3, HLA-DOB, FAM117B, SNX20, SDF4, IL27, EDN3, IL18RAP, IRGM, ITLN1, CARD9, PLEKHM1, TMEM229B, DTX4, DAG1, MEIKIN, RPS6KB1, RNFT1, SPNS1, TXNL4A, RBM6, C2, ADAM15, RFT1, MON1A, DENND1B, PVALB, IFITM2, FDPS, PGPEP1, CISD1, FAM234B, TNFSF15, PARK7, GSDMB, LIMA1, AAGAB, ZBTB12, CEP43, NPIPB7, SYT11, CCDC116, SMIM19, CD244, CCDC122, SULT1A2, PBX2, TMEM121B, APEH, FADS2, RPL9, ATP2A1, INPP5E, NTN5, RPS6KA2

Column: Table_1.docx-4-GENE
Genes (25): NAGLU, CACNA1I, HLA-DRB1, AAGAB, IL12RB2, NDFIP1, ADCY7, PPIF, SP140, ATG16L1, DAG1, WHR1, MPC1, ADO, NKD1, POLR2E, LNPEP, IRGM, SPATA6L, CARD9, UBE2L3, TNFSF15, SNX20, RAVER1, CUL2
